Paper: PMC11359864
Source: Rummagene, which extracts columns of genes from supplementary tables. Genes are given as human symbols even where the study used another organism, and not in the table's order.

Column: vaccines-12-00930.nxml-Table_2-Protein
Genes (20): ANK2, AXIN1, CNTN5, CSMD1, CSMD2, HERC1, MUC4, MYO10, OBSCN, PCLO, PKHD1, PTPRB, PTPRQ, ROBO2, RYR1, RYR3, SDK1, SPEG, SYNE1, TSC2
